Paper: PMC10626191
Gene lists read by software from the paper's tables and supplementary files (Rummagene). Names were converted to human gene symbols, whatever the organism studied; row order is not kept.

Column: mmc4.xlsx-TableS6-Table_S6_List_of_527_predictive_genes_RNA_expression_and_their_Spearman_s_correlations_related_to_Figure_2_and_Figure_S2
Caption: the 1-year OS rate after ICI but not with TCGA prognostic 1-year OS rate (**Table S6**)  Table S6. List of 527 predictive genes (RNA expression) and their Spearman’s correlations, related to Figures 2 and S2
Genes (411): HSPB7 NOMO1 NDUFA1 SAMD4B ZNF536 LRFN3 FKBP1B BARX1 TMPRSS15 OTOP3 RSL24D1 SYN2 CHST8 EPHA8 SPEG SHISAL1 SH3PXD2A AMMECR1L PHF24 GFPT2 TBCA PYGO1 LHFPL4 FMN2 HDDC3 MCAM PRDX3 ADAM33 LYRM1 PAIP2B DYNC1H1 PLXNA4 NSL1 ADI1 POPDC1 IFNG NDUFB6 DGKI MFAP2 C10orf90 FCRL6 TIMM21 COA3 DHRS4L2 ANKRD37 HMGCL FDPS SMAD4 SLC8A2 FGF4 C3orf85 DMWD ATPAF1 WFS1 LGI1 ASIC4 DENND2B SH3PXD2B IZUMO2 MAP4 ALDH2 SFXN1 ACADM STRIP2 INSYN1 CCDC3 NKG7 SORCS2 TULP2 UBTD1 MTREX GRN KDM4C ZNF365 EMP1 NPC1 ADAM12 TH PCSK1N KLRB1 SIRPG FAM162A MAP3K10 PCDH7 SIT1 COL24A1 GJD2 TWIST2 NPAS2 AK6 SFRP5 DUSP23 DPYSL5 SLC7A5 RUNDC3A HINT1 PDLIM3 HHIPL1 SLC39A12 OR2T10 FBXL18 CD3D SLC38A12 LTA RFTN2 EPHA5 OR1J4 MAIP1 DNAJC7 ZCCHC8 APOL3 JPH3 MAMDC4 SPSB1 SLC38A3 METRNL STXBP5L TMEM200C PCK2 CDH19 NLRP6 GUCA1A KLRK1 DVL3 MST1 NKX6-2 OPRM1 PDCD1 ARHGAP1 PXMP2 CACNG5 VRK3 MYO9B TMEM117 HCN2 FLRT2 LRFN2 ROPN1 BCAT2 FAM111A SUSD5 PENK CCK RNF125 POPDC3 UCHL1 PPARD TUBB2B DSTNP4 NUDCD2 GZMM CYTH3 PPWD1 FECH GAB1 NAV2 TIAM2 GHITM ZAR1 ABCB5 PCARE PALLD CYFIP2 MCC SRPX LMAN2 GDAP1L1 CERCAM TRIM63 ZSWIM4 USP35 ATG4A HMX1 LTBP1 FUCA1 MYO10 GSG1L CNTLN FAM181B LYNX1 ASAP1 AMER2 MRGPRE TTYH1 COA4 CATSPER3 HSPA9 SNCB HSD17B8 DHODH CHRM2 HYCC1 MMP17 DSPP EPHX2 GCHFR HARS2 AUH CYB5A MRPL46 UGT2B10 MAGED4B PSME2 LRRN4CL PCCB MAT2B CTSW SPMAP2L GLS2 HTR3C SLC35E4 UBR5 MEIS3 SMCO4 GPN3 PTPRZ1 CSPG4 SCRT1 ACAP1 GZMA ABHD4 ADAM23 HSD17B7 SCN5A WNT5A MCEE ANGPTL7 GPR153 TBC1D10C C14orf132 SLC3A2 FAM131A ADH5 SMOX HTR3B CACNA1A CPT2 CLPX ADPGK KIR3DL1 SSH1 PSMB8 RP1L1 FZD7 SLC24A2 SYF2 ADAM32 ZDHHC22 RDH8 PLPPR3 TEX30 CTSK SLA2 ALDH1L2 TYRO3 GFRA3 IGFLR1 C11orf96 GRID1 CD8A CIDEA SALL4 DRC1 CRADD SLC38A7 EMILIN3 SHMT2 BRDT NIPSNAP1 SKAP1 FBLIM1 PRF1 CACNG4 KCNS1 RGS14 KIR2DS4 SGCD GZMH NKX2-5 AFMID CADM2 TSPAN11 PTCHD1 ANKRD62 DDX59 HSPB3 SNUPN CISD1 CLSTN2 CXCR3 NAV3 H3C14 LRRTM2 TMEM158 ZAP70 RADIL IGFBPL1 ATG9A DRD2 GABBR2 HAGH ATP9A PYGB MTHFS SHOX GPR42 CAVIN4 CBARP CALHM6 TRIAP1 GPR161 NRP2 LMX1B C6orf15 KIF26B DNMT3L SCARF2 RIPPLY2 MRPL22 ACP7 CD247 NPTXR KCNG1 NKX6-1 LCN12 RASL11B EXOC6B LAG3 CISD2 C11orf91 ARMH4 LYG1 NR2E1 PCSK1 KIF3C NUB1 NRIP3 SLC9A1 CRTAM MINPP1 SIX3 ARHGAP36 ADAMTS6 EXOSC9 ARHGAP4 DPYSL4 LIMK1 NCR3 ZNF683 FASLG NKD1 ISLR2 CMC1 KCNA7 NDUFS4 PRSS55 KCNF1 FOXO3B TMEFF1 CYP27C1 PCDHGC3 RGS20 NDUFAF1 DIRAS1 PRSS41 EEIG1 RORC EXTL1 GXYLT1 EFL1 KLHL41 CAAP1 RTN2 AKNAD1 ZNF469 PLXNB3 LHB WIZ ZMIZ1 PNPO TMEM106C SLC6A11 GNAO1 SYT3 LRRN1 PMP2 CD44 WSCD2 PTGER1 MAP7D1 PRIMPOL MMAA XCL2 NAV1 TBX21 UCP1 KIAA0513 DHRS4 AGMAT SNAI2 GSTM3 MPP4 AKR1A1 SLC16A5 SCML4 CISH REN CIAO2A FBXO22 ITGAL GTF3A

Column: mmc5.xlsx-TableS8-Table_S8_List_of_top_500_predictive_genes_CNV_frequency_and_their_Spearman_s_correlations_related_to_Figure_2_and_Figure_S2
Caption: gene-level CNV burden, based on the GISTIC2.0 value of the top 500 altered genes (**Table S8**)  Table S8. List of top 500 predictive genes (CNV frequency) and their Spearman’s correlations, related to Figures 2 and S2
Genes (385): HES1 POLD3 HDHD2 TMEM44 MISO1 TSPYL5 ARHGEF26 GPR149 ABRA AHSG HAUS1 UBXN2B VCPIP1 RTP4 CNDP2 ARHGEF17 GRHL2 C8orf44-SGK3 CA2 DNAJB11 CLDN1 FADD YWHAZ PLEKHB1 CFAP418 TRIQK SMCO1 PDE7A NKAIN3 RGS20 AGTR1 RRS1 IER3IP1 IMPA1 ZC2HC1A SLC10A5 TSHZ1 GYG1 TPD52 CRYGS FABP5 RPS3 FSBP MSC ZFHX4 ESRP1 MAP6 LAPTM4B TMEM74 RTP2 LRP12 ATP13A3 RELT UBXN7 PCYT1A ST18 PXDNL HSBP1L1 ETV5 PGM2L1 CCND1 FAM43A CHCHD7 LYN MCM4 NPBWR1 PIP4P2 ZBTB10 PPME1 FABP4 DPY19L4 P4HA3 SERPINH1 THPO TRPA1 APOD GMPS KNG1 CPA6 VIRMA LPP CSPP1 SPIDR MOS TGS1 NDUFAF6 ALKAL1 RRM2B ATP13A4 SPCS2 PPP1R42 POLR2H IL1RAP BCL6 CCDC50 CBLN2 OTUD6B RALYL RPL30 PYDC2 KCNS2 ENY2 CLCN2 UBR5 RBFA FBXO43 RAD54B SUCNR1 SAMD12 CPA3 MAGEF1 DNAJC5B ZFAND1 HPS3 ANGPT1 SBSPON CCNE2 FGF3 E2F5 DOK6 FGF12 SLC66A2 MME ERICH5 PRKDC CIBAR1 DECR1 SIGLEC15 RFC4 ATP6V0D2 C18orf32 CNBD1 ACAA2 NSMAF TMEM207 CA13 MB21D2 PSTPIP2 DYNLT2B STMN2 CPNE3 STK3 KLF10 PMP2 CLVS1 MASP1 WNT11 OSGIN2 TOX PREX2 TMEM68 LYPLA1 PCMTD1 SNX16 CEBPD RP1 CPQ DCAF4L2 RIPK2 LRRC15 TM4SF19 SETBP1 YTHDF3 EIF4G1 ADIPOQ CA3 FABP9 MUC20 LSG1 UBE2W FETUB IGHMBP2 LAMTOR1 EXT1 MTDH UBE2V2 ARK2N ZNF407 PKIA CLXN CRH ZFPM2 RB1CC1 MATN2 SNTG1 DCUN1D1 CPN2 KCNB2 COX6C VPS8 EIF4A2 FGF4 CYP7A1 FGF19 TP63 PARD6G EMC2 EPG5 TFRC PSKH2 ATP5F1A MTERF3 CD226 RPS20 MRPL21 TRIM55 PPDPFL ZNF516 LRRC32 PDP1 GEM HNF4G NAALADL2 CNGB3 NFATC1 POP1 ATP11B ANO1 PSMD2 RPL7 LY96 PKHD1L1 INTS8 LRRC69 TNK2 MTFR1 DGKG HRG CTDP1 DYM CHMP4C SDCBP ZDHHC19 SHANK2 RBIS CYP7B1 CA1 AADAC P3H2 HLTF ATP6V1H RDH10 IGF2BP2 CDH17 C3orf70 UQCRB MRPS28 NIPAL2 TPRG1 TMEM67 CLDN16 SOX17 KCNG2 SGK3 SENP2 RIDA PDE2A XXYLT1 RMDN1 CA8 PENK BPNT2 TP53INP1 SDC2 BHLHE22 EMSY MRPL15 CTTN OPRK1 RPL39L SLC26A7 XKR4 GP5 PTGR3 KCNE3 CLRN1 TERF1 SDR16C5 TCEA1 ATP9B PLAAT1 SLC14A2 CTIF WDR53 FAM110B VXN SLC7A13 RUNX1T1 RAP2B TRHR ODF1 SMIM21 MUC4 LRRCC1 FAM131A UTS2B RBM12B CHRD ADHFE1 EPHB3 TBCCD1 PIAS2 RAB2A CHD7 RTTN MMP16 GGH PLAG1 ST6GAL1 HEY1 SYBU NETO1 NBN RNF168 ASPH SOCS6 NCALD TXNL4A SNAI2 ATP13A5 C11orf24 CPB1 PPFIA1 EHHADH XRRA1 SST ANKRD46 NEU3 STAU2 LTO1 KCNV1 GDF6 CALB1 PAG1 TMEM70 POLR2K TTPA OSR2 ELOC MBNL1 GDPD5 SNX31 CRISPLD1 PPP1R2 NUDCD1 PLEKHF2 LIPT2 VPS13B SPAG1 MYBL1 WWP1 PEX2 PI15 FBXO45 SLC51A ARMC1 MCMDC2 ADNP2 FABP12 TRA2B OPA1 ZNF704 GDAP1 PLCH1 RTP1 RNF19A TMEM64 PTDSS1 DHX36 KLHL35 LRTOMT CNDP1 COPS5 GMNC EBAG9 OSTN JPH1 ARFGEF1 RGS22 PABPC1 NECAB1 LAMP3 IL7 TCF24 SLC33A1
